Source: Rummagene, which extracts columns of genes from supplementary tables. Genes are given as human symbols even where the study used another organism, and not in the table's order.

Genes (8): DNM1L PRKDC RPL9 RPS15A RPS18 RPS3A RPS7 RPSA
Column: 41531_2024_761_MOESM1_ESM.pdf-0-PRKN; 41531_2024_761_MOESM1_ESM.pdf-0-PINK1

Genes (6): CLTC EEF1A1 GSK3B HSP90AA1 HSPA8 HSPH1
Column: 41531_2024_761_MOESM1_ESM.pdf-0-SNCA_1

Genes (8): ABCE1 PRKDC RPL9 RPS15A RPS18 RPS3A RPS7 RPSA
Column: 41531_2024_761_MOESM1_ESM.pdf-0-PRKN_1

Genes (8): ATP2A2 PRKDC RPL9 RPS15A RPS18 RPS3A RPS7 RPSA
Column: 41531_2024_761_MOESM1_ESM.pdf-0-PINK1_1

Genes (8): CLTC DNAJA1 DNAJB6 EEF1D RPS15A RPS18 RPS3A RPSA
Column: 41531_2024_761_MOESM1_ESM.pdf-0-FBXO7_1

Genes (415): ABCE1 ABLIM1 ACIN1 ACLY ACTA2 ACTB ACTBL2 ACTG1 ACTG2 ACTR2 ACTR3 ADRM1 AFF4 AFG3L2 AGO1 AGO2 AHCYL1 AHDC1 AHNAK AIFM1 AKAP8 AKT1 ANKS4B AP2M1 AP3B1 APEX2 APP ARFGAP1 ARHGEF7 ARK2N ARPC1B ARPC2 ARPC4 ARPC5 ATP2A2 ATP5F1A ATP5MG ATP5PO ATRX AURKB BAG1 BAG2 BAG3 BAG5 BAX BRCA2 C1orf87 CALM1 CALM2 CALM3 CAMK1D CAPZA1 CAPZA2 CAPZB CASP8 CBLB CBX3 CCDC43 CCT3 CCT5 CDC37 CDC42 CDC42EP3 CDK2 CDK5 CDKL3 CETN3 CFAP20 CHD1L CHGB CKAP5 CLTC CMAS CNP COPG2 COQ8A CSE1L CSNK1A1 CSNK1D CUEDC1 CXCL11 CYFIP1 CYREN DAPK1 DBF4B DBN1 DDB1 DDIT4 DDX5 DFFA DHX16 DIAPH1 DIDO1 DIS3 DNAJA1 DNAJB6 DNAJB8 DNM1 DNM1L DUX3 DVL1 DVL2 DVL3 DYNC1H1 DYRK2 E2F4 ECHS1 EEF1A1 EEF1A2 EEF1D EEF1G EEF2 EFHD2 EIF4EBP1 EMD ENKUR ESRRG FADD FAM184A FAM47B FAM90A1 FANCM FCHSD1 GAK GNA12 GNA13 GNAI2 GOLGA2 GSK3B GTF2I GTSF1 HACD3 HDAC6 HELLS HERC2 HIF1A HK1 HMMR HROB HSP90AA1 HSP90AB1 HSPA1A HSPA4 HSPA8 HSPA9 HSPB1 HSPD1 HSPH1 IQGAP1 ITCH ITGB3BP JHY KCTD18 KDM4D KHSRP KIF2A KLC2 KPNB1 LAMP2 LARP4 LARP7 LAS1L LATS1 LDHA LDHB LGALS8 LIMA1 LMNB1 LMNB2 LRP6 LRRC47 LRRK1 LRRK2 MAGED2 MAP1B MAP2K3 MAP2K4 MAP2K6 MAP2K7 MAPK3 MAPT MARK1 MATK MBP MDN1 MFN1 MFN2 MLLT3 MMS19 MOGS MPC2 MPRIP MRGBP MRPL19 MRPL28 MSH2 MSN MTA1 MTHFD2 MYL12B MYL6 MYL9 MYO1B MYO1C MYO1D MYO1F NCBP3 NCLN NDUFAF7 NEK1 NEURL4 NFATC2 NKRF NPM1 NSL1 NTPCR NUCLEOLIN NUP107 NUP133 NUP160 OPA1 PADI4 PAK6 PCNA PDCL PFKP PHB1 PHF20L1 PIK3R1 PKM PLEC PLK1 POLD1 POLDIP3 POLE POU5F1 PPP1CA PPP1R12A PPP1R8 PPP2R1A PPP2R2A PRDX3 PRKACA PRKCZ PRKDC PRKN PRPF6 PSMC6 PSMD11 PSMD2 PSMD6 PSME3IP1 PTCD3 PYGB RAB10 RAB11A RAB11B RAB11FIP2 RAB1A RAB1B RAB29 RAB32 RAB38 RAB5A RAB5B RAB7A RAB8A RAC1 RACK1 RAD51AP1 RAI14 RANBP1 RANBP2 RAPGEF4 RBBP7 RBIS RBM39 RGS2 RHBDD1 RHOA RIF1 RIPK1 RIPK2 RIT1 RO60 RPAP3 RPL10A RPL11 RPL12 RPL13 RPL14 RPL19 RPL21 RPL23 RPL23A RPL24 RPL3 RPL30 RPL34 RPL36A RPL9 RPLP0 RPS11 RPS13 RPS14 RPS15 RPS15A RPS16 RPS18 RPS19 RPS2 RPS20 RPS23 RPS27 RPS3 RPS3A RPS5 RPS6KB2 RPS7 RPS8 RPSA RUVBL2 SAMHD1 SCEL SCFD1 SEC16A SENP3 SERF1A SF3B1 SF3B2 SF3B3 SFN SFXN1 SH3GL1 SH3GL2 SH3GL3 SKA3 SLC25A1 SLC25A11 SLC25A22 SLC25A4 SLC25A5 SLC25A6 SMTNL2 SNAPIN SNCA SPATS2 SPTLC1 SQSTM1 SRPK1 SSR4 STAC STIP1 STK24 STK25 STK3 STK40 STN1 STUB1 SUPT4H1 SYNJ1 TAOK3 TAS2R60 TBC1D22B TCEA2 TCF25 TGIF2LX TK1 TMOD3 TMPO TNPO1 TOR1AIP1 TP53 TPM1 TPM2 TPM3 TPR TRADD TRAF2 TRAP1 TTC27 TTLL1 TUBA1A TUBA1C TUBB TUBB2A TUBB3 TUBB4A TUBB4B TUBB6 TUBG1 TUFM TXNDC12 UBXN10 UFD1 UQCRB USP39 VASH2 VDAC1 VGLL4 VIM VN1R1 VPS4A WSB1 XIRP2 YWHAB YWHAE YWHAG YWHAH YWHAQ YWHAZ ZAP70 ZFAND5 ZMYM5 ZRANB2
Column: 41531_2024_761_MOESM2_ESM.xlsx-TableS1-NameB

Genes (376): ABCE1 ABLIM1 ACIN1 ACLY ACTA2 ACTB ACTG1 ACTR2 ACTR3 ADRM1 AFF4 AFG3L2 AGO1 AGO2 AHCYL1 AHDC1 AHNAK AIFM1 AKAP8 AKT1 AP2M1 AP3B1 APEX2 APP ARFGAP1 ARHGEF7 ARK2N ARPC1B ARPC2 ARPC4 ARPC5 ATP2A2 ATP5F1A ATP5MG ATP5PO ATRX BAG1 BAG2 BAG3 BAG5 BAX BRCA2 CALM1 CALM2 CALM3 CAMK1D CAPZA1 CAPZA2 CAPZB CASP8 CBLB CBX3 CCDC43 CCT3 CCT5 CDC37 CDC42 CDC42EP3 CDK2 CDK5 CDKL3 CETN3 CFAP20 CHD1L CKAP5 CLTC CMAS CNP COPG2 COQ8A CSE1L CSNK1A1 CSNK1D CUEDC1 CYREN DAPK1 DBF4B DBN1 DDB1 DDIT4 DDX5 DFFA DHX16 DIAPH1 DIDO1 DIS3 DNAJA1 DNAJB6 DNM1 DNM1L DVL1 DVL2 DVL3 DYNC1H1 DYRK2 E2F4 ECHS1 EEF1A1 EEF1D EEF2 EFHD2 EIF4EBP1 EMD ENKUR EPRS1 FADD FAM184A FANCM FCHSD1 GAK GNA12 GNA13 GNAI2 GOLGA2 GSK3B GTSF1 HACD3 HDAC6 HELLS HERC2 HIF1A HK1 HMMR HSP90AA1 HSP90AB1 HSPA1A HSPA4 HSPA8 HSPA9 HSPD1 HSPH1 IQGAP1 ITCH ITGB3BP JHY KCTD18 KHSRP KIF2A KLC2 KPNB1 LAMP2 LARP4 LARP7 LAS1L LATS1 LDHA LDHB LGALS8 LIMA1 LMNB1 LMNB2 LRP6 LRRC47 LRRK1 LRRK2 MAGED2 MAP2K3 MAP2K4 MAP2K6 MAP2K7 MAPK3 MATK MBP MDN1 MFN1 MFN2 MLLT3 MMS19 MOGS MPC2 MPRIP MRGBP MRPL19 MRPL28 MSH2 MSN MTA1 MTHFD2 MYL12B MYL6 MYL9 MYO1B MYO1C MYO1D MYO1F NCBP3 NCLN NDUFAF7 NEK1 NEURL4 NFATC2 NKRF NPM1 NSL1 NTPCR NUCLEOLIN NUP107 NUP133 NUP160 OPA1 PADI4 PCNA PDCL PFKP PHB1 PHF20L1 PIK3R1 PKM PLEC PLK1 POLD1 POLDIP3 POLE PPP1CA PPP1R12A PPP1R8 PPP2R1A PPP2R2A PRDX3 PRKACA PRKCZ PRKDC PRKN PRPF6 PSMC6 PSMD11 PSMD2 PSMD6 PSME3IP1 PTCD3 PYGB RAB10 RAB11A RAB11B RAB11FIP2 RAB1A RAB1B RAB29 RAB32 RAB38 RAB5A RAB5B RAB7A RAB8A RAC1 RACK1 RAD51AP1 RANBP1 RANBP2 RBBP7 RBIS RBM39 RGS2 RHBDD1 RHOA RIF1 RIPK1 RIPK2 RIT1 RO60 RPAP3 RPL10A RPL11 RPL12 RPL13 RPL14 RPL19 RPL21 RPL23 RPL23A RPL24 RPL3 RPL30 RPL34 RPL36A RPL9 RPLP0 RPS11 RPS13 RPS14 RPS15 RPS15A RPS16 RPS18 RPS19 RPS2 RPS20 RPS23 RPS27 RPS3 RPS3A RPS5 RPS6KB2 RPS7 RPS8 RPSA RUVBL2 SAMHD1 SCFD1 SEC16A SENP3 SF3B1 SF3B2 SF3B3 SFXN1 SH3GL1 SKA3 SLC25A1 SLC25A11 SLC25A22 SLC25A4 SLC25A5 SLC25A6 SNAPIN SNCA SPATS2 SPTLC1 SQSTM1 SRPK1 SSR4 STIP1 STK24 STK25 STK3 STK40 STN1 STUB1 SUPT4H1 SYNJ1 TAOK3 TAS2R60 TBC1D22B TCEA2 TCF25 TMOD3 TMPO TNPO1 TOR1AIP1 TP53 TPM1 TPM2 TPM3 TPR TRADD TRAF2 TRAP1 TTC27 TTLL1 TUBA1A TUBA1C TUBB TUBB2A TUBB4B TUBB6 TUBG1 TUFM TXNDC12 UBXN10 UFD1 UQCRB USP39 VDAC1 VGLL4 VIM VPS4A WSB1 YWHAB YWHAE YWHAG YWHAH YWHAQ YWHAZ ZAP70 ZFAND5 ZMYM5 ZRANB2
Column: 41531_2024_761_MOESM2_ESM.xlsx-TableS3-interactors

Genes (108): ABCE1 ACTA2 ACTG1 AFG3L2 AHCYL1 ARPC2 ATP5MG ATRX BAG3 BAG5 BAX BRCA2 CCDC43 CDK2 CMAS CSE1L DIS3 DNAJB6 DNM1 DNM1L EEF1A1 EEF2 EPRS1 FANCM GSK3B HIF1A HSPA1A HSPA4 HSPA9 IQGAP1 ITCH ITGB3BP KPNB1 LAMP2 LARP4 LMNB1 LRRK2 MAP2K4 MAP2K6 MAPK3 MBP MFN2 MMS19 NUP107 OPA1 PADI4 POLDIP3 PRKDC PSMC6 PSME3IP1 RAB11FIP2 RAB1A RAB5A RAB5B RAB7A RAB8A RAC1 RACK1 RANBP2 RBIS RGS2 RHBDD1 RIF1 RIPK1 RIT1 RO60 RPL10A RPL11 RPL13 RPL19 RPL23 RPL30 RPL34 RPL9 RPLP0 RPS11 RPS13 RPS14 RPS15A RPS18 RPS2 RPS27 RPS3A RPS5 RPS7 RPS8 RPSA SCFD1 SKA3 SLC25A6 SNCA SRPK1 SSR4 STUB1 SUPT4H1 TAOK3 TMOD3 TMPO TOR1AIP1 TUBA1A TUBA1C TUBB TUBB6 TUBG1 USP39 YWHAB ZFAND5 ZRANB2
Column: 41531_2024_761_MOESM2_ESM.xlsx-TableS5-interactors

Genes (210): ABCE1 ACIN1 ACLY ACTB ACTR3 ADRM1 AGO1 AGO2 AHCYL1 AHDC1 AKAP8 AKT1 AP2M1 AP3B1 APEX2 ARFGAP1 ARHGEF7 ATP2A2 ATP5F1A ATP5MG ATP5PO ATRX BAG3 BAG5 CALM2 CALM3 CAMK1D CAPZA1 CAPZA2 CAPZB CBX3 CCDC43 CCT5 CDC42 CETN3 CLTC CNP COQ8A CSE1L CSNK1D CUEDC1 DBN1 DHX16 DIAPH1 DIDO1 DIS3 DNAJA1 DNAJB6 DVL2 DVL3 DYNC1H1 E2F4 EEF1A1 EEF1D EFHD2 EIF4EBP1 EMD FANCM FCHSD1 GAK GNA12 GNA13 GNAI2 GOLGA2 GSK3B HDAC6 HERC2 HK1 HSP90AA1 HSPA8 HSPD1 HSPH1 IQGAP1 ITGB3BP KHSRP KIF2A KLC2 KPNB1 LARP4 LARP7 LDHB LMNB2 LRRC47 LRRK1 MAP2K3 MAP2K7 MBP MDN1 MFN1 MMS19 MOGS MPRIP MSH2 MSN MTA1 MYL12B MYL6 MYO1C MYO1F NCBP3 NCLN NDUFAF7 NEURL4 NFATC2 NPM1 NSL1 NUP107 OPA1 PDCL PHB1 PHF20L1 PIK3R1 PKM PLEC POLD1 POLDIP3 POLE PPP1CA PPP1R12A PPP1R8 PPP2R1A PRKACA PRKCZ PRKDC PRPF6 PSMC6 PSMD11 PYGB RAB11A RAB11B RAB11FIP2 RAB1B RAB5B RAB7A RAB8A RAC1 RACK1 RANBP2 RBIS RBM39 RIF1 RIPK1 RO60 RPAP3 RPL10A RPL11 RPL12 RPL13 RPL14 RPL19 RPL21 RPL23 RPL23A RPL24 RPL3 RPL30 RPL34 RPL9 RPLP0 RPS11 RPS13 RPS14 RPS15A RPS18 RPS19 RPS2 RPS20 RPS23 RPS27 RPS3 RPS3A RPS5 RPS6KB2 RPS7 RPS8 RPSA SCFD1 SEC16A SF3B1 SF3B2 SH3GL1 SLC25A1 SLC25A11 SLC25A22 SSR4 STK24 STK25 STK40 STUB1 TAOK3 TBC1D22B TCEA2 TCF25 TMOD3 TMPO TNPO1 TP53 TPM2 TPR TRAF2 TRAP1 UFD1 UQCRB VGLL4 VPS4A YWHAH ZAP70 ZFAND5 ZMYM5 ZRANB2
Column: 41531_2024_761_MOESM2_ESM.xlsx-TableS6-interactor

Genes (374): ABCE1 ABLIM1 ACIN1 ACLY ACTA2 ACTB ACTBL2 ACTG1 ACTR2 ACTR3 ADRM1 AFF4 AFG3L2 AGO1 AGO2 AHCYL1 AHDC1 AHNAK AIFM1 AKAP8 AKT1 ANKS4B AP2M1 AP3B1 APEX2 APP ARFGAP1 ARHGEF7 ARK2N ARPC1B ARPC2 ARPC4 ARPC5 ATP2A2 ATP5F1A ATP5MG ATRX AURKB BAG1 BAG2 BAG3 BAG5 BAX BRCA2 C1orf87 CALM1 CAMK1D CAPZA1 CAPZA2 CAPZB CASP8 CBLB CBX3 CCT3 CCT5 CDC37 CDC42 CDC42EP3 CDK2 CDK5 CDKL3 CETN3 CFAP20 CHD1L CHGB CKAP5 CLTC CMAS COPG2 COQ8A CSE1L CSNK1A1 CSNK1D CYFIP1 DAPK1 DBF4B DBN1 DDIT4 DDX5 DFFA DHX16 DIAPH1 DIDO1 DIS3 DNAJA1 DNAJB6 DNAJB8 DNM1 DNM1L DVL1 DVL2 DVL3 DYNC1H1 DYRK2 E2F4 ECHS1 EEF1A1 EEF1A2 EEF1D EEF1G EEF2 EFHD2 EIF4EBP1 EMD EPRS1 ESRRG FADD FAM184A FAM47B FAM90A1 FANCM FCHSD1 GAK GNA12 GNA13 GNAI2 GOLGA2 GSK3B GTF2I GTSF1 HACD3 HDAC6 HELLS HERC2 HIF1A HK1 HMMR HSP90AA1 HSP90AB1 HSPA1A HSPA4 HSPA8 HSPA9 HSPB1 HSPD1 HSPH1 IQGAP1 ITCH ITGB3BP JHY KCTD18 KDM4D KIF2A KLC2 KPNB1 LAMP2 LARP4 LARP7 LATS1 LDHA LDHB LGALS8 LIMA1 LMNB1 LMNB2 LRP6 LRRC47 LRRK1 MAGED2 MAP1B MAP2K3 MAP2K4 MAP2K6 MAP2K7 MAPK3 MAPT MARK1 MATK MBP MDN1 MFN1 MFN2 MLLT3 MMS19 MOGS MPRIP MRGBP MRPL19 MRPL28 MSH2 MSN MTA1 MYL12B MYL6 MYO1C NCBP3 NDUFAF7 NEK1 NEURL4 NFATC2 NPM1 NSL1 NUCLEOLIN NUP107 NUP133 NUP160 OPA1 PADI4 PAK6 PCNA PFKP PHB1 PHF20L1 PIK3R1 PKM PLEC PLK1 POLD1 POLE POU5F1 PPP1CA PPP1R12A PPP1R8 PPP2R1A PPP2R2A PRDX3 PRKACA PRKCZ PRKDC PRKN PRPF6 PSMC6 PSMD11 PSMD2 PSMD6 PTCD3 PYGB RAB10 RAB11A RAB11B RAB11FIP2 RAB1A RAB1B RAB29 RAB32 RAB38 RAB5A RAB5B RAB7A RAB8A RAC1 RACK1 RAD51AP1 RAI14 RANBP1 RANBP2 RAPGEF4 RBBP7 RBM39 RGS2 RHOA RIF1 RIPK1 RIPK2 RIT1 RO60 RPAP3 RPL10A RPL11 RPL12 RPL13 RPL14 RPL19 RPL21 RPL23 RPL23A RPL24 RPL3 RPL30 RPL34 RPL36A RPL9 RPLP0 RPS11 RPS13 RPS14 RPS15 RPS15A RPS16 RPS18 RPS19 RPS2 RPS20 RPS23 RPS27 RPS3 RPS3A RPS5 RPS6KB2 RPS7 RPS8 RPSA RUVBL2 SAMHD1 SCEL SEC16A SENP3 SF3B1 SF3B2 SF3B3 SFN SFXN1 SH3GL1 SH3GL2 SH3GL3 SKA3 SLC25A1 SLC25A11 SLC25A4 SLC25A5 SLC25A6 SMTNL2 SNAPIN SNCA SPATS2 SQSTM1 SRPK1 SSR4 STAC STIP1 STK24 STK25 STK3 STK40 STN1 STUB1 SUPT4H1 SYNJ1 TAOK3 TBC1D22B TCEA2 TK1 TMOD3 TMPO TNPO1 TOR1AIP1 TP53 TPM1 TPM2 TPM3 TPR TRADD TRAF2 TRAP1 TTC27 TUBA1A TUBA1C TUBB TUBB2A TUBB3 TUBB4A TUBB4B TUBB6 TUBG1 TUFM TXNDC12 UBXN10 UFD1 UQCRB USP39 VASH2 VDAC1 VIM VPS4A YWHAB YWHAE YWHAG YWHAH YWHAQ YWHAZ ZAP70 ZFAND5 ZMYM5 ZRANB2
Column: 41531_2024_761_MOESM2_ESM.xlsx-TableS8-Gene_Name_Interactor_A

Genes (391): ABCE1 ABLIM1 ACIN1 ACLY ACTA2 ACTB ACTBL2 ACTG1 ACTG2 ACTR2 ACTR3 ADRM1 AFF4 AFG3L2 AGO1 AGO2 AHCYL1 AHDC1 AHNAK AIFM1 AKAP8 AKT1 ANKS4B AP2M1 AP3B1 APEX2 APP ARFGAP1 ARHGEF7 ARK2N ARPC1B ARPC2 ARPC4 ARPC5 ATP2A2 ATP5F1A ATP5MG ATP5PO ATRX AURKB BAG1 BAG2 BAG3 BAG5 BAX BRCA2 C1orf87 CALM1 CAMK1D CAPZA1 CAPZA2 CAPZB CASP8 CBLB CBX3 CCDC43 CCT3 CCT5 CDC37 CDC42 CDC42EP3 CDK2 CDK5 CDKL3 CETN3 CFAP20 CHD1L CHGB CKAP5 CLTC CMAS CNP COPG2 COQ8A CSE1L CSNK1A1 CSNK1D CYFIP1 DAPK1 DBF4B DBN1 DDIT4 DDX5 DFFA DHX16 DIAPH1 DIDO1 DIS3 DNAJA1 DNAJB6 DNAJB8 DNM1 DNM1L DUX3 DVL1 DVL2 DVL3 DYNC1H1 DYRK2 E2F4 ECHS1 EEF1A1 EEF1A2 EEF1D EEF1G EEF2 EFHD2 EIF4EBP1 EMD ENKUR EPRS1 ESRRG FADD FAM184A FAM90A1 FANCM FCHSD1 GAK GNA12 GNA13 GNAI2 GOLGA2 GSK3B GTF2I HACD3 HDAC6 HELLS HERC2 HIF1A HK1 HMMR HSP90AA1 HSP90AB1 HSPA1A HSPA4 HSPA8 HSPA9 HSPB1 HSPD1 HSPH1 IQGAP1 ITCH ITGB3BP JHY KDM4D KHSRP KIF2A KLC2 KPNB1 LAMP2 LARP4 LARP7 LAS1L LATS1 LDHA LDHB LGALS8 LIMA1 LMNB1 LMNB2 LRP6 LRRC47 LRRK1 MAGED2 MAP1B MAP2K3 MAP2K4 MAP2K6 MAP2K7 MAPK3 MAPT MARK1 MATK MBP MDN1 MFN1 MFN2 MLLT3 MMS19 MOGS MPRIP MRGBP MRPL19 MRPL28 MSH2 MSN MTA1 MTHFD2 MYL12B MYL6 MYL9 MYO1B MYO1C MYO1D MYO1F NCBP3 NCLN NDUFAF7 NEK1 NEURL4 NFATC2 NKRF NPM1 NSL1 NTPCR NUCLEOLIN NUP107 NUP133 NUP160 OPA1 PADI4 PAK6 PCNA PDCL PFKP PHB1 PHF20L1 PIK3R1 PKM PLEC PLK1 POLD1 POLDIP3 POLE POU5F1 PPP1CA PPP1R12A PPP1R8 PPP2R1A PPP2R2A PRDX3 PRKACA PRKCZ PRKDC PRKN PRPF6 PSMC6 PSMD11 PSMD2 PSMD6 PTCD3 PYGB RAB10 RAB11A RAB11B RAB11FIP2 RAB1A RAB1B RAB29 RAB38 RAB5A RAB5B RAB7A RAB8A RAC1 RACK1 RAI14 RANBP1 RANBP2 RAPGEF4 RBBP7 RBIS RBM39 RGS2 RHBDD1 RHOA RIF1 RIPK1 RIPK2 RO60 RPAP3 RPL10A RPL11 RPL12 RPL13 RPL14 RPL19 RPL21 RPL23 RPL23A RPL24 RPL3 RPL30 RPL34 RPL36A RPL9 RPLP0 RPS11 RPS13 RPS14 RPS15 RPS15A RPS16 RPS18 RPS19 RPS2 RPS20 RPS23 RPS27 RPS3 RPS3A RPS5 RPS6KB2 RPS7 RPS8 RPSA RUVBL2 SAMHD1 SCEL SEC16A SENP3 SF3B1 SF3B2 SF3B3 SFN SFXN1 SH3GL1 SH3GL2 SH3GL3 SKA3 SLC25A1 SLC25A11 SLC25A22 SLC25A4 SLC25A5 SLC25A6 SMTNL2 SNAPIN SNCA SPATS2 SPTLC1 SQSTM1 SRPK1 SSR4 STAC STIP1 STK24 STK25 STK3 STUB1 SUPT4H1 SYNJ1 TAOK3 TAS2R60 TBC1D22B TCEA2 TCF25 TK1 TMOD3 TMPO TNPO1 TOR1AIP1 TP53 TPM1 TPM2 TPM3 TPR TRADD TRAF2 TRAP1 TTC27 TUBA1A TUBA1C TUBB TUBB2A TUBB3 TUBB4A TUBB4B TUBB6 TUBG1 TUFM TXNDC12 UFD1 UQCRB USP39 VDAC1 VGLL4 VIM VN1R1 VPS4A WSB1 YWHAB YWHAE YWHAG YWHAH YWHAQ YWHAZ ZAP70 ZFAND5 ZMYM5 ZRANB2
Column: 41531_2024_761_MOESM2_ESM.xlsx-TableS8-Gene_Name_Interactor_B

Genes (338): ABCE1 ABLIM1 ACIN1 ACLY ACTA2 ACTB ACTBL2 ACTG1 ACTG2 ACTR2 ACTR3 ADRM1 AFF4 AFG3L2 AGO1 AGO2 AHDC1 AHNAK AIFM1 AKAP8 AKT1 AP2M1 AP3B1 APEX2 APP ARHGEF7 ARPC1B ARPC2 ARPC4 ARPC5 ATP2A2 ATP5F1A ATP5MG ATP5PO ATRX AURKB BAG1 BAG2 BAG3 BAG5 BAX BRCA2 CALM1 CAPZA1 CAPZA2 CAPZB CASP8 CBLB CBX3 CCT3 CCT5 CDC37 CDC42 CDC42EP3 CDK2 CDK5 CFAP20 CHD1L CHGB CKAP5 CLTC CSE1L CSNK1A1 CSNK1D CYFIP1 DAPK1 DBF4B DBN1 DDIT4 DDX5 DFFA DHX16 DIAPH1 DNAJA1 DNAJB6 DNM1 DNM1L DVL1 DVL2 DVL3 DYNC1H1 DYRK2 E2F4 ECHS1 EEF1A1 EEF1A2 EEF1D EEF1G EEF2 EFHD2 EIF4EBP1 EMD EPRS1 ESRRG FADD FAM90A1 FANCM GAK GNA12 GNAI2 GOLGA2 GSK3B GTF2I HDAC6 HELLS HERC2 HIF1A HK1 HMMR HSP90AA1 HSP90AB1 HSPA1A HSPA4 HSPA8 HSPA9 HSPB1 HSPD1 HSPH1 IQGAP1 ITCH KDM4D KIF2A KLC2 KPNB1 LAMP2 LARP4 LARP7 LAS1L LATS1 LDHA LDHB LIMA1 LMNB1 LMNB2 LRP6 LRRC47 LRRK1 MAGED2 MAP1B MAP2K3 MAP2K4 MAP2K6 MAP2K7 MAPK3 MAPT MARK1 MATK MFN1 MFN2 MLLT3 MMS19 MPRIP MRGBP MRPL19 MRPL28 MSH2 MSN MTA1 MYL12B MYL6 MYO1B MYO1C MYO1D NCBP3 NEK1 NEURL4 NFATC2 NKRF NPM1 NSL1 NUCLEOLIN NUP107 NUP133 NUP160 OPA1 PADI4 PAK6 PCNA PFKP PHB1 PHF20L1 PIK3R1 PKM PLEC PLK1 POLD1 POLDIP3 POLE POU5F1 PPP1CA PPP1R12A PPP1R8 PPP2R1A PPP2R2A PRDX3 PRKACA PRKCZ PRKDC PRKN PRPF6 PSMC6 PSMD11 PSMD2 PSMD6 PTCD3 RAB10 RAB11A RAB11B RAB11FIP2 RAB1A RAB1B RAB29 RAB32 RAB38 RAB5A RAB5B RAB7A RAB8A RAC1 RACK1 RAI14 RANBP1 RANBP2 RBBP7 RBM39 RGS2 RHOA RIF1 RIPK1 RIPK2 RO60 RPAP3 RPL10A RPL11 RPL12 RPL13 RPL14 RPL19 RPL21 RPL23 RPL23A RPL24 RPL3 RPL30 RPL34 RPL9 RPLP0 RPS11 RPS13 RPS14 RPS15 RPS15A RPS16 RPS18 RPS19 RPS2 RPS20 RPS23 RPS27 RPS3 RPS3A RPS5 RPS6KB2 RPS7 RPS8 RPSA RUVBL2 SAMHD1 SCEL SEC16A SENP3 SF3B1 SF3B2 SF3B3 SFN SH3GL1 SH3GL2 SH3GL3 SKA3 SLC25A1 SLC25A11 SLC25A4 SLC25A5 SLC25A6 SNAPIN SNCA SQSTM1 SRPK1 SSR4 STAC STIP1 STK24 STK25 STK3 STUB1 SYNJ1 TAOK3 TBC1D22B TCEA2 TCF25 TK1 TMOD3 TMPO TNPO1 TOR1AIP1 TP53 TPM1 TPM2 TPM3 TPR TRADD TRAF2 TRAP1 TUBA1A TUBA1C TUBB TUBB2A TUBB3 TUBB4A TUBB4B TUBB6 TUBG1 TUFM UBXN10 UFD1 USP39 VDAC1 VGLL4 VIM YWHAB YWHAE YWHAG YWHAH YWHAQ YWHAZ ZAP70 ZFAND5 ZRANB2
Column: 41531_2024_761_MOESM2_ESM.xlsx-TableS9-Interactor

Paper: PMC11297940
